Paper: PMC5010214
Gene lists read by software from the paper's tables and supplementary files (Rummagene). Names were converted to human gene symbols, whatever the organism studied; row order is not kept.

Column: pgen.1006284.s005.docx-0-Gene
Caption: analysis restricted to damaging variants, no specific gene regions were significantly associated with AF (**S5 Table**)  Ten most significantly associated genes with atrial fibrillation, based on analyses of rare damaging variants.(DOCX)  Click here for additional data file
Genes (9): ABCD4 ACY3 AMPD1 CDC42BPG CHRDL2 GDF9 IL17REL LRPAP1 TUSC3

Column: pgen.1006284.s001.docx-0-Gene
Caption: coding variation underlying AF. Numerous reports propose coding variation as a mechanism underlying AF (**S1 Table**)  Genes previously implicated in atrial fibrillation pathogenesis.(DOCX)  Click here for additional data file
Genes (18): ACE AGT ANK2 CAND2 CAV1 CAV3 GATA4 GATA5 GATA6 GJA1 GJA5 HCN4 IL6R KCNA5 KCNE1 KCNE2 KCNH2 KCNJ2

Column: pgen.1006284.s001.docx-0-Gene_1
Genes (18): KCNN3 KCNQ1 LMNA MYOZ1 NEURL1 NPPA NUP155 PITX2 PRRX1 SCN10A SCN1B SCN2B SCN3B SCN5A SYNE2 SYNPO2L TBX5 ZFHX3

Column: pgen.1006284.s002.docx-0-Gene
Caption: in Table 1. Sequencing coverage for the subset of AF genes is provided in **S2 Table**  Average sequencing coverage among atrial fibrillation genes.(DOCX)  Click here for additional data file
Genes (37): ACE AGT ANK2 AOPEP CAND2 CAV1 CAV3 GATA4 GATA5 GATA6 GJA1 GJA5 HCN4 IL6R KCNA5 KCNE1 KCNE2 KCNH2 KCNJ2 KCNN3 KCNQ1 LMNA MYOZ1 NEURL1 NPPA NUP155 PITX2 PRRX1 SCN10A SCN1B SCN2B SCN3B SCN5A SYNE2 SYNPO2L TBX5 ZFHX3

Column: pgen.1006284.s004.docx-0-Gene
Caption: gene region was IL17REL (p = 1.3x10-5), a gene encoding interleukin 17 receptor E-like (**S4 Table**)  Ten most significantly associated genes with atrial fibrillation, based on analyses of rare nonsynonymous or splice variants.(DOCX)  Click here for additional data file
Genes (10): ACY3 AMPD1 EGFL8 GDF9 HRC IL17REL IPO4 IQCF5 OR10G7 TUSC3

Column: pgen.1006284.s006.docx-0-Gene
Caption: adjusted significance threshold of p = 2.5x10-6 (0.05/19913 genes). The results are summarized in **S6 Table**  Ten most significantly associated genes with atrial fibrillation, based on analyses of all rare variants.(DOCX)  Click here for additional data file
Genes (9): ACY3 C4A FUT3 IL17REL IRF9 OR10G7 PPIAL4A TLK2 YIPF1
